Paper: PMC9414017
Source: Rummagene, which extracts columns of genes from supplementary tables. Genes are given as human symbols even where the study used another organism, and not in the table's order.

Column: jcav13p2988.nxml--gene_symbol
Caption: analysis. The expression of the 6 circRNAs were presented by heatmap (Fig. 1). Table **2**  Basic characteristics of the 6 differently expressed circRNAsAHNAKCRAMP1LCREBL2CSNK1G1ZFRDUS2L
Genes (6): AHNAK, CRAMP1, CREBL2, CSNK1G1, DUS2, ZFR
